Gene lists read by software from the paper's tables and supplementary files (Rummagene). Names were converted to human gene symbols, whatever the organism studied; row order is not kept.

Genes (489): AAK1, AASDH, ABCA2, ABO, ABR, ABTB2, ACOT8, ACOT9, ACTN4, ACTR5, ADAM23, ADAM28, ADD3, AFMID, AGO1, AGO3, AHNAK, AKAP6, AKIRIN1, AKR1C4, ALDH2, AMZ2, ANAPC16, ANAPC5, ANKH, ANKRD13D, ANKRD36B, AP1M1, AP2A1, AP2A2, APOL3, ARF4, ARHGEF9, ARIH2, ARPP21, ARRB2, ASAH2, ASH1L, ASMTL, ATG13, ATOSA, ATPAF2, ATPSCKMT, AZGP1, B3GNT3, BASP1, BCAS1, BCL2L2-PABPN1, BDH1, BEX2, BIRC3, BTBD2, BTN2A2, BTN3A3, C19orf12, C1orf159, C22orf23, C4B, C5AR1, CA2, CACNA1B, CALCOCO2, CAMK1D, CAND1, CBR4, CBX6, CCNY, CCP110, CCT8, CD2AP, CD46, CD47, CDK10, CEP104, CES4A, CHCHD10, CHRDL1, CHST11, CIBAR1, CIDEC, CIZ1, CLEC4E, COG4, COL18A1, COPG2, COQ6, COX6C, CRACDL, CRBN, CREG2, CRLF3, CROCC, CRYBB2, CRYBG1, CSAD, CTNNA1, CTNND2, CTPS2, CTSA, CYP20A1, DAAM2, DACH2, DAPK2, DCLRE1C, DDX3X, DENND3, DMXL2, DNAJB6, DOCK6, DPY19L4, DPYSL2, DTWD2, DYNLL1, EDIL3, EEF1D, EIF3K, EIF5AL1, ELAVL3, EMC3, ENSA, EPB41, FAM153A, FAM86B2, FBXL16, FBXO2, FEM1A, FKBP8, FLYWCH1, FN3K, FOXQ1, FRRS1L, FXYD7, FYN, GAB2, GAPDH, GART, GCNT2, GIPC1, GJC1, GLUL, GM2A, GNB5, GNG7, GOLGA3, GOLGA6L10, GOLGA6L9, GOLGA8J, GOSR1, GPBP1, GPBP1L1, GRIA2, GRM3, GSN, GTF2I, GTF2IRD2B, GTF3C5, GTPBP6, GUCA1B, GUK1, H2BC5, HAGHL, HARS1, HAUS5, HCK, HELZ, HERC2, HIF3A, HLA-A, HLA-B, HLA-C, HLA-DPB1, HLA-DQA1, HLA-DRB5, HLA-G, HNRNPH1, HNRNPL, HOMER2, HSP90AB1, HSPA4L, HSPD1, IFNGR2, IFT25, IL3RA, INO80, ITPR1, KANSL3, KAT8, KBTBD6, KCNC4, KCNIP4, KCNQ3, KDM4B, KLF15, KLHDC3, KLHL24, LDLRAP1, LINC02210-CRHR1, LMAN2, LSM12, LSM14A, MAGI2, MAOB, MAPK12, MAPRE3, MASTL, MBP, MCC, MCF2L2, MED16, MED21, MKLN1, MLXIPL, MMACHC, MON2, MORF4L2, MORN1, MPHOSPH8, MPV17, MRPL24, MRPL42, MRPL52, MRPS5, MS4A6E, MSANTD2, MSTO1, MTCH1, MTNAP1, MTX1, MUC20, MYO5A, N4BP3, NAAA, NAIP, NARF, NBPF26, NCAN, NCKIPSD, NDRG2, NDUFA10, NDUFB1, NFASC, NFAT5, NFATC2IP, NIPA1, NIPAL3, NIPSNAP2, NLGN2, NPAS2, NPIPA1, NPIPB3, NPIPB4, NPIPB5, NR1H2, NR2C2AP, NRDC, NSUN2, NT5C2, NUFIP2, NUP210, NUP43, OAS1, OGFOD3, PAAF1, PABPC1, PCBP2, PCCB, PDE4DIP, PDK4, PDLIM5, PDP2, PDPK1, PDXDC1, PDZD4, PI4KA, PICALM, PIK3R1, PINK1, PLA2G7, PLAC9, PLCXD1, PLD3, PLXNB1, PLXNB3, PNKD, POGZ, POLR2F, POM121, POMZP3, PPM1K, PPP1R21, PPP2R5D, PRDX5, PRKACB, PRKRIP1, PROSER3, PRRT3, PRSS51, PSMC6, PSME3IP1, PSMG4, PSPH, PTK2, PTPN2, PTPRM, PUS1, PWWP3A, R3HDM1, RAB11FIP3, RAB31, RABL2A, RAET1L, RBM14-RBM4, RBM5, RDH13, REST, RFX7, RGPD4, RING1, RNF115, RPAP2, RPS9, RRBP1, RSF1, RSPH3, RSRP1, RTCA, RTN2, RUFY3, SARS1, SCD5, SCIMP, SCN3A, SCO1, SELENOT, SELENOW, SEPTIN3, SEPTIN6, SERINC1, SERPINE2, SH3PXD2B, SHBG, SHOC2, SIK3, SIN3B, SIRT2, SLC25A29, SLC25A39, SLC27A1, SLC30A3, SLC30A4, SLC35D4, SLC37A2, SLC38A10, SLC39A11, SLC44A1, SLITRK5, SMIM10, SMIM10L2B, SNX14, SPECC1, SPPL2A, SPTB, SPTBN2, SPTBN4, SPTLC2, SREBF2, STAG3, STARD9, STIP1, STK35, STX4, STXBP3, SULT1A1, SUPT5H, SYCE1, TACC1, TAOK1, TAPBP, TBC1D17, TBCB, TCEANC2, TF, TFCP2, TFDP2, TGFB2, THOC5, THYN1, TIRAP, TLK2, TMC7, TMEM131, TMEM165, TMEM41A, TMEM59, TOB2, TOX2, TRAF3IP2, TRAPPC5, TRIM5, TRIM56, TRIM9, TRNAU1AP, TSR1, TTPAL, TTYH1, TTYH2, TUBA1C, TUBB4A, TYK2, TYRO3, UBE2B, UBE2Q1, UCP2, UGDH, USF3, USP11, USP4, USP54, UTP23, VCPIP1, VKORC1L1, VOPP1, VPS53, VTI1A, WASF3, WASHC2C, WDPCP, WDR12, WDR4, WDR55, XPO1, ZBED5, ZBTB35, ZDHHC11B, ZFAND1, ZNF100, ZNF117, ZNF121, ZNF155, ZNF175, ZNF181, ZNF208, ZNF213, ZNF225, ZNF234, ZNF251, ZNF256, ZNF264, ZNF266, ZNF273, ZNF318, ZNF320, ZNF324, ZNF324B, ZNF333, ZNF350, ZNF418, ZNF429, ZNF430, ZNF431, ZNF470, ZNF518A, ZNF525, ZNF541, ZNF570, ZNF578, ZNF600, ZNF616, ZNF626, ZNF676, ZNF69, ZNF7, ZNF714, ZNF721, ZNF727, ZNF736, ZNF737, ZNF765, ZNF766, ZNF774, ZNF780B, ZNF813, ZNF845, ZNF846, ZNF875, ZNF888, ZNF91, ZNG1F, ZNRF3
Column: ALZ-21-e70452-s002.xlsx-Table_S25-Unnamed_6

Genes (1043): AACS, AAK1, AAMDC, ABAT, ABCA10, ABCA3, ABCA5, ABCA9, ABCB8, ABHD12, ABHD5, ABI1, ABL1, ABLIM1, ABR, ABTB1, ACBD6, ACOT6, ACOT8, ACP7, ACSL5, ACSS2, ACTN4, ACTR3, ACYP2, ADAMTS16, ADAMTS18, ADAMTS4, ADAR, ADAT1, ADCK5, ADCY1, ADD1, ADD2, ADGRB3, ADGRL1, AFMID, AGAP4, AGBL5, AGO3, AGPAT4, AHNAK, AHNAK2, AK3, AKAP6, AKAP9, AKR1B1, ALAS1, ALDH2, ALG1, ALG12, ANAPC16, ANAPC4, ANK3, ANKDD1A, ANKH, ANKIB1, ANKRA2, ANKRD28, ANKRD36, ANKRD36B, ANKRD36C, ANKRD52, ANKS1B, ANP32B, ANXA6, ANXA7, AP1M1, APBA3, APBB1, APOL1, APOL3, APPL2, ARFGAP2, ARG2, ARHGAP21, ARHGAP29, ARHGAP44, ARHGEF2, ARID1B, ARSG, ASCC1, ASCC2, ASH1L, ASMTL, ASTN2, ASXL1, ATAD3B, ATAD5, ATP10D, ATP13A2, ATP2B3, ATP5IF1, ATP6V0E2, ATP8B2, ATP9B, ATPSCKMT, ATXN3, BBC3, BDH1, BDP1, BEND6, BMP1, BMP8A, BORCS5, BRI3, BRINP3, BRME1, BSDC1, BTN3A3, C15orf40, C19orf47, C2orf42, C2orf92, C5AR1, C6orf62, CABIN1, CABP1, CACNA1A, CACNA1I, CACNB2, CACNG2, CALCOCO2, CALN1, CAMK4, CAMKK2, CAND1, CAPN7, CARS2, CBFB, CBL, CBR4, CBX7, CCAR1, CCAR2, CCDC137, CCDC158, CCDC22, CCDC28A, CCDC57, CCM2L, CCNYL1, CCT8, CD46, CDC42, CDC42BPG, CDH22, CDK10, CDK11A, CDK11B, CDK19, CDON, CDR2, CDR2L, CEACAM19, CELA2B, CELF4, CEMIP2, CENATAC, CENPV, CEP164, CEP295, CEP78, CERS5, CFAP36, CFAP418, CGREF1, CHCHD3, CHD1, CHFR, CHGB, CHID1, CHST12, CIAO3, CLASP2, CLEC18A, CLEC18B, CLEC2D, CLIP3, CLSTN1, CNNM4, CNPY1, COA6, COG7, COLQ, COMMD1, COMT, COPS4, COX7B, CPLX1, CPNE4, CPNE5, CPNE9, CPSF7, CRACD, CREBBP, CRLF3, CROCC, CRTC1, CSNK1D, CSPG5, CTNNB1, CTNNBIP1, CTPS2, CYP20A1, CYP4X1, DAGLB, DAZAP1, DCPS, DDHD2, DDX10, DDX3X, DEAF1, DEDD, DENND4B, DGKQ, DHFR, DHFR2, DHODH, DHRS4L2, DHX15, DIPK1B, DISP2, DLG4, DMTN, DNAAF5, DNAAF9, DNAH3, DNAJB12, DNAJC11, DNAJC24, DNM1, DNM2, DNMT1, DOP1B, DPP6, DPP8, DPY30, DRAM2, DTWD2, DTX1, DTX2, DUOX1, DYNC1H1, DYNLL1, ECI1, ECSIT, EEF2K, EEIG1, EIF2B1, EIF2B3, EIF2B5, EIF3A, EIF3K, EIF3L, EIF4H, ELAVL3, ELN, ELP2, EMC10, EMP2, EN2, ENG, ENSA, EPB41, EPB41L3, EPHX1, EPS15, ERCC2, ERCC8, ERH, ESRRA, ETV1, EXD3, EXOC4, EXPH5, EYA2, FAIM2, FAM120AOS, FAM131C, FAM149A, FAM153A, FAM171A2, FAM216A, FAM222B, FAM86B1, FAM86B2, FANCC, FARP2, FBH1, FBXL16, FBXO2, FBXO27, FCGR3B, FDPS, FEZ1, FGF5, FGFR1, FITM2, FLOT2, FLYWCH1, FMN2, FNBP1, FOXRED1, FRRS1L, FSTL5, FUBP1, GABPB1, GALNT12, GAN, GARNL3, GARRE1, GBP2, GCC2, GCDH, GFM1, GGA1, GGNBP2, GIT1, GLCE, GLE1, GMPS, GNA11, GNAQ, GOLGA6L4, GOLM2, GOLT1B, GON4L, GOT1, GPALPP1, GPATCH8, GPHN, GPLD1, GPR137C, GPRASP1, GPRASP2, GPRC5C, GPT2, GRAMD2B, GRIA2, GRIN3B, GRK4, GRM4, GSR, GSTM4, GSTM5, GTF2A1, GTF2H1, GTF2H3, GTF3C1, GTPBP6, GYS1, GZMM, H2BC18, H4C3, HBP1, HDIP1, HEATR4, HELLS, HEMK2, HERC2, HERC6, HGS, HIBCH, HIF3A, HLA-B, HLA-C, HLA-DPB1, HLA-DQB2, HLA-DRB5, HLA-F, HNRNPD, HNRNPH1, HOMEZ, HPS4, HRAS, HSBP1, HSF2, ICA1L, IDH1, IDH3A, IFIT5, IFT122, IFT46, IL17RD, IL3RA, INO80, INTS15, INTS4, IP6K2, IQGAP3, IQSEC3, ISG20L2, IST1, ITGA3, ITGB1BP1, ITM2B, ITPR1, IVD, IWS1, JADE2, JAM2, JMJD1C, JMJD6, JPT1, KANSL1L, KAT7, KATNA1, KCNA5, KCNAB1, KCND2, KCNQ3, KCP, KCTD2, KDM2A, KDM2B, KHDC1, KHDRBS1, KIAA1958, KIF1A, KIF1B, KIF5C, KLF11, KLHL17, KLHL27, L2HGDH, LAMTOR4, LARS1, LDAF1, LDLRAP1, LEMD2, LGALS8, LIMA1, LIMD1, LIN52, LINC02210-CRHR1, LMF1, LMNB2, LMTK3, LONRF3, LPP, LRCH3, LRP8, LRPAP1, LRRC23, LRRN4CL, LRSAM1, LSM14A, LUC7L, LYST, MACO1, MAP1LC3A, MAP2K2, MAP3K14, MAP4K5, MAPK11, MAPK1IP1L, MAPKBP1, MARCHF7, MARK3, MCF2L, MCM3AP, MCTS1, MDM4, ME2, MEAF6, MEF2A, MEGF8, MEIOB, MEIS1, MEIS3, METAP1, METTL14, METTL22, MICA, MICAL1, MICAL3, MICU2, MINDY2, MKNK1, MKRN2OS, MLLT6, MLXIPL, MON2, MORN1, MPHOSPH8, MPHOSPH9, MPND, MPP2, MPP3, MRS2, MS4A6E, MSH4, MSI2, MTCH2, MTCL2, MTF2, MTFMT, MTMR14, MTREX, MTRF1, MUC4, MYT1, MZF1, MZT2A, MZT2B, N4BP2L1, N4BP2L2, NAE1, NAV2, NAXD, NBPF11, NBPF12, NBPF26, NBR1, NCAPH2, NCOA7, NCOR1, NDOR1, NDRG4, NDUFAF1, NDUFB7, NECAP2, NEXN, NFIC, NFIX, NHERF2, NHP2, NINL, NIPSNAP3B, NISCH, NKX2-2, NOL7, NOS1, NPFFR1, NPIPA1, NPIPA2, NPIPA8, NPIPB3, NPIPB4, NPIPB6, NPRL3, NPW, NR2C1, NRF1, NRXN1, NRXN2, NRXN3, NSD2, NSL1, NSUN6, NT5C2, NTRK2, NUCB1, NUCB2, NUDT15, NUP133, NUP210, NUP43, NUP85, OBSCN, ODF2, OPRM1, ORAI2, ORC4, OSBP, OSBPL2, OTOA, P2RX4, P2RX6, P3H3, P3H4, P4HA2, PAAF1, PAFAH1B1, PAN3, PAPOLG, PATJ, PCBD2, PCBP3, PCCB, PCDHB7, PCDHB9, PCF11, PCGF3, PCID2, PDPK1, PDPR, PDXDC1, PDXK, PELP1, PEMT, PEX14, PEX6, PFKM, PGBD5, PGK1, PHC3, PHF7, PHKA2, PHTF1, PHYHD1, PI4KA, PIEZO1, PIGH, PIGQ, PIH1D2, PIK3C2A, PILRB, PINK1, PITPNM2, PIWIL2, PKD1, PLA2G4C, PLCXD1, PLEKHG3, PLEKHH1, PLIN5, PLPP1, PNPLA7, POLB, POLR2F, POLR2G, POLR3F, POM121, POM121C, POMT1, POU6F1, PPFIA1, PPFIA4, PPHLN1, PPIL2, PPM1L, PPP1R14C, PPP2R1A, PPP2R2B, PPP2R3B, PPP2R5B, PPP3CB, PPP6R2, PPP6R3, PQBP1, PREPL, PRKCZ, PRKRIP1, PROSER3, PRPF19, PRPF39, PRPF6, PSD2, PSIP1, PSMB5, PSMC3IP, PSMD11, PSMD4, PSMD7, PTPRA, PTRH1, PUS7L, PWWP2A, PWWP3A, QARS1, RAB10, RAB11FIP3, RAB11FIP4, RAB1B, RAB21, RAB26, RAB39A, RAB40C, RABGGTB, RABL6, RACGAP1, RACK1, RAD52, RAF1, RANGAP1, RAP1A, RAP1GAP2, RASAL2, RAVER1, RBM4B, RBM6, RCC1L, RCN2, RCOR3, RETREG3, REV1, RGPD3, RGPD4, RHBG, RINT1, RMND1, RNF114, RNF115, RNF130, RNF170, RNF207, RNF212, RNF215, RNPEP, RP9, RPAIN, RPH3AL, RPL22, RPL27A, RPLP0, RPS13, RPS6KA4, RPS6KA5, RPSA, RPTOR, RRP12, RSRC2, RSRP1, RTN1, RTN4, RUBCN, RUFY1, RUNX1T1, RYR2, RYR3, S100A6, S100PBP, SAFB, SART1, SBF1, SBK1, SBSPON, SCIMP, SCN3A, SDCCAG8, SEC31A, SELENOO, SEMA6B, SEPTIN9, SERGEF, SERHL2, SERINC5, SFI1, SFTPA1, SH2B1, SH3BGRL, SH3PXD2B, SHANK3, SHISAL2A, SHLD1, SIMC1, SKI, SLC16A4, SLC22A16, SLC22A5, SLC23A2, SLC25A16, SLC25A29, SLC25A33, SLC26A2, SLC26A5, SLC27A1, SLC27A4, SLC29A2, SLC35D4, SLC35E2B, SLC35E3, SLC35F5, SLC39A11, SLC43A2, SLC60A2, SLC6A7, SLC9A3, SMARCA4, SMARCC2, SMARCD2, SMG1, SMIM10L2A, SMOC1, SMPDL3A, SNF8, SNRNP200, SNRPN, SNX2, SNX21, SOCS7, SPAG9, SPG11, SPIN2B, SPIRE2, SPPL2A, SPRED2, SPRYD7, SPTBN4, SRCIN1, SRGAP2C, SRP54, SRRM3, SRRM4, SRSF12, SSBP1, SSBP3, SSH1, SSR1, ST8SIA1, STAG3, STAT2, STIP1, STK11, STK25, STMN2, STS, STX1B, STX2, STXBP3, STXBP5L, STYXL1, SUMF1, SV2B, SWI5, SWT1, SYMPK, SYNE1, SYNGR1, SYP, SYT2, TAB1, TAF13, TAF15, TAFA5, TBC1D13, TBC1D9B, TBCCD1, TBP, TBPL1, TCEA2, TCEAL2, TCEAL6, TCEANC2, TCFL5, TERF1, TERF2IP, TEX14, TFAP2E, TFAP4, TFCP2, TFE3, TFIP11, TFPT, THBS3, THEM4, THRA, THRAP3, TIAM1, TICAM1, TIMM50, TLCD3A, TLCD5, TLE2, TM9SF3, TMEM120B, TMEM14A, TMEM161B, TMEM185A, TMEM222, TMEM242, TMEM266, TMOD3, TMX3, TNRC6A, TNRC6C, TNS1, TOMM70, TOP1, TOP2B, TOP3A, TOP6BL, TPPP, TRAM1, TRAPPC4, TRAPPC6B, TRIB2, TRIM17, TRIM50, TRIM74, TRIM9, TRMT2B, TRMT9B, TRNAU1AP, TRPM3, TSLIG1, TSPAN4, TSTD2, TTC3, TTLL3, TUBA8, TUBB4A, TUBB6, TUBG2, TUBGCP2, TUT4, TXNL1, TXNL4A, TYRO3, TYW1, UBA2, UBA3, UBAP1L, UBC, UBE2B, UBE2D4, UBE2L3, UBE4B, UBIAD1, UBR1, UBXN4, UBXN6, UCK2, UNC13A, UNG, UNK, UPF3A, UPP1, UQCRH, USP33, USP36, USP4, USP48, USP49, USP54, VKORC1L1, VOPP1, VPS29, VPS35L, VPS36, VPS51, VPS53, VPS9D1, VSIG10, WASF3, WASHC2C, WDR25, WDR6, WRAP53, WSCD1, WSCD2, WTIP, WWOX, YPEL2, YTHDC1, YY1AP1, ZBED5, ZBTB25, ZBTB35, ZBTB4, ZDHHC11, ZDHHC11B, ZFP30, ZFYVE28, ZKSCAN3, ZKSCAN7, ZMYND12, ZNF100, ZNF107, ZNF112, ZNF117, ZNF135, ZNF138, ZNF140, ZNF160, ZNF181, ZNF225, ZNF235, ZNF253, ZNF254, ZNF26, ZNF264, ZNF273, ZNF28, ZNF283, ZNF284, ZNF318, ZNF320, ZNF324B, ZNF329, ZNF345, ZNF346, ZNF350, ZNF354B, ZNF398, ZNF429, ZNF431, ZNF439, ZNF440, ZNF441, ZNF445, ZNF45, ZNF451, ZNF506, ZNF518A, ZNF525, ZNF529, ZNF534, ZNF540, ZNF565, ZNF578, ZNF582, ZNF586, ZNF594, ZNF596, ZNF600, ZNF610, ZNF614, ZNF616, ZNF649, ZNF680, ZNF681, ZNF69, ZNF7, ZNF706, ZNF708, ZNF721, ZNF730, ZNF732, ZNF736, ZNF737, ZNF738, ZNF764, ZNF765, ZNF766, ZNF789, ZNF813, ZNF814, ZNF83, ZNF836, ZNF84, ZNF888, ZNF90, ZNF91, ZNFX1, ZNG1E, ZNHIT3, ZSCAN1, ZSCAN18, ZSCAN21, ZXDA
Column: ALZ-21-e70452-s002.xlsx-Table_S26-Unnamed_6

Genes (1450): AAK1, ABI2, ABL2, ABLIM1, ABLIM2, ABR, ACACA, ACADSB, ACAP2, ACBD4, ACOT11, ACSS1, ACTB, ACTN4, ACTR3, ACVR2A, ACYP2, ADAM17, ADAM22, ADAMTS10, ADCY1, ADCY2, ADCY9, ADD2, ADGRB3, ADGRL1, ADGRL2, ADGRL3, ADK, ADNP, AEBP2, AFF3, AFF4, AGAP1, AGBL4, AGBL5, AGFG1, AGO3, AGO4, AGTPBP1, AHCYL2, AHI1, AK3, AK5, AKAP10, AKAP6, AKAP8L, AKAP9, AKIRIN1, AKT2, ALCAM, ALDH1L1, ALDH2, ALG13, AMBRA1, AMMECR1, AMN1, AMZ1, AMZ2, ANGEL1, ANK2, ANK3, ANKDD1A, ANKH, ANKLE2, ANKRA2, ANKRD11, ANKRD12, ANKRD16, ANKRD17, ANKRD24, ANKRD26, ANKRD30BL, ANKRD36, ANKRD36C, ANKRD40, ANKRD42, ANKS1B, ANP32E, ANXA6, ANXA7, ANXA9, AOPEP, AP1M1, AP2B1, APC, ARFGEF2, ARG2, ARHGAP23, ARHGAP26, ARHGAP32, ARHGAP35, ARHGAP39, ARHGAP44, ARHGEF12, ARHGEF3, ARHGEF4, ARID4B, ARIH1, ARIH2, ARK2N, ARL14EP, ARL15, ARL17B, ARL5A, ARMH3, ARMH4, ARPP21, ASAP1, ASB3, ASH1L, ASH2L, ASIC2, ASXL1, ASXL3, ATAD5, ATE1, ATF6, ATG7, ATL1, ATOSA, ATP2A2, ATP2B2, ATP2B3, ATP6V1A, ATP6V1C1, ATP6V1H, ATP8A2, ATP9B, ATPSCKMT, ATRNL1, ATRX, ATXN1, ATXN10, ATXN2L, ATXN3, ATXN7L1, AUTS2, AVL9, AZI2, AZIN1, AZIN2, B3GAT1, B4GALT5, B9D1, BACE1, BASP1, BBS7, BCAS3, BCAS4, BDH1, BDP1, BEAN1, BFAR, BICD1, BIRC6, BLTP3A, BLTP3B, BMPR2, BNIP3L, BORCS5, BPTF, BRAF, BRI3BP, BRINP3, BRMS1L, BRWD1, BSDC1, BSN, BTBD3, BTBD8, BTBD9, BTRC, C1orf159, C3orf38, C3orf49, C8orf44-SGK3, CABIN1, CACNA1A, CACNA1B, CACNA2D1, CACNA2D3, CACNB2, CACNB4, CACNG3, CADM2, CADPS, CADPS2, CAMK1D, CAMK2G, CAMKK1, CAMKK2, CAMLG, CAMSAP2, CAMTA1, CARMIL1, CARNMT1, CASP8, CASP8AP2, CASP9, CATSPER2, CBFA2T2, CBLB, CBLN2, CBR4, CBY1, CC2D2A, CCDC3, CCDC57, CCDC66, CCND3, CCNI, CCNY, CCPG1, CCSER1, CCT8, CD99L2, CDC14B, CDC25B, CDC40, CDC42BPA, CDC42BPB, CDC42SE2, CDH10, CDH18, CDH20, CDH4, CDK13, CDK14, CDK17, CDK5RAP1, CDK6, CDKL2, CDKL5, CDR2, CELF1, CELF2, CENPC, CEP164, CEP192, CEP295, CEP70, CEP89, CEP95, CERS5, CERS6, CFAP161, CFAP36, CGREF1, CHD8, CHD9, CHFR, CHKA, CHN1, CHSY3, CIBAR1, CIRSR, CKAP5, CLASP1, CLASP2, CLDN12, CLPB, CNN3, CNNM2, CNOT10, CNOT9, CNR1, CNTN1, CNTN5, CNTNAP2, CNTNAP5, COCH, COG7, COL6A6, COMMD1, COMT, COP1, COPA, COQ4, COX7A2L, CPE, CPEB3, CPLANE1, CPT1A, CRACDL, CRTC1, CRYL1, CSAD, CSMD1, CSMD3, CSNK1D, CSNK1G3, CSPP1, CSRNP3, CSTF3, CTDSPL, CTDSPL2, CTNNA2, CTNND2, CTSA, CTSB, CTTN, CUL3, CUL5, CYB5D2, CYP20A1, CYRIB, DAGLB, DAPK1, DBT, DCAF6, DCAKD, DCC, DCLK2, DCUN1D1, DDHD2, DDX1, DDX46, DDX6, DEAF1, DENND1A, DENND3, DENND5B, DGCR2, DGKG, DGKZ, DIP2B, DIP2C, DISP2, DLG2, DLGAP1, DLGAP2, DMD, DMTN, DMXL2, DNAAF9, DNAJC11, DNAJC21, DNAJC5, DNAJC6, DNAL1, DNM1, DNM3, DOCK1, DOCK3, DOCK4, DOCK7, DOCK9, DOP1A, DPP10, DPP6, DPY30, DPYD, DSCAM, DSE, DST, DTNB, DTWD2, DUSP16, DYM, DYRK1A, ECD, ECPAS, EDIL3, EEIG1, EFCAB11, EFCAB13, EFCAB6, EFNA5, EHBP1, EHMT1, EIF4G3, ELAVL3, ELP2, EMC2, EML6, EMP2, EMSY, ENOX1, ENSA, EPB41, EPB41L3, EPB41L5, EPC2, EPHA4, EPHA6, EPN2, EPS15, ERBIN, ERC1, ERC2, ERCC3, ERCC4, ERCC6L2, ERGIC1, ERO1A, ESYT2, EVI5, EXD2, EXD3, EXOC4, EXOC6B, EXT1, EYA3, FADS2, FADS6, FAF1, FAIM2, FAM110B, FAM135A, FAM13B, FAM13C, FAM184B, FAM193A, FAM204A, FAM219A, FAM81A, FARSB, FASTKD2, FAT3, FBH1, FBXL2, FBXL20, FBXL4, FBXL7, FBXO11, FBXO21, FBXO25, FBXO27, FBXO31, FBXO34, FBXO42, FBXO9, FECH, FER, FGD4, FGF12, FGF13, FGF14, FKBP5, FLRT2, FMN1, FMN2, FMNL2, FNBP1, FOCAD, FOXO1, FOXRED2, FRMD4A, FRMD5, FRMPD4, FRRS1L, FTCDNL1, FTO, FUT9, FXR1, FYN, G2E3, GABBR1, GABPB1, GABPB2, GABRB3, GABRG3, GALNT11, GALNT17, GARIN1A, GARNL3, GAS6, GAS7, GDAP1, GGCX, GIGYF2, GLG1, GLIS3, GLUL, GNA11, GNAI3, GNAO1, GNAQ, GNB1, GNB5, GNL3L, GOLM2, GOLPH3, GON4L, GOT2, GPALPP1, GPATCH2, GPATCH8, GPBP1L1, GPC5, GPCPD1, GPHN, GPI, GPLD1, GPM6A, GPM6B, GPN2, GPR137C, GPR158, GRAMD1B, GRAMD2B, GRIA1, GRIA2, GRIA4, GRIK1, GRIK2, GRIK5, GRIN2A, GRIN2B, GRIP1, GRK4, GRM1, GRM3, GRM5, GSDME, GSK3B, GSPT1, GTF3C1, GTPBP10, GTPBP6, GULP1, GYG1, H2BC6, H6PD, HABP4, HACD3, HACL1, HARS1, HBP1, HCN1, HDAC4, HERC4, HIF3A, HIP1R, HLA-DPB1, HM13, HMBOX1, HMGB1, HNRNPH1, HP1BP3, HS2ST1, HS3ST4, HS6ST3, HSF2, HSPA12A, ICA1, ICA1L, IFNGR1, IFNGR2, IFT22, IFT43, IGF1R, IGSF11, IL1RAPL1, IMMP2L, INPP5B, INPP5F, INSR, IP6K1, IQCJ-SCHIP1, IQCK, IQSEC1, IRS2, ISCA2, IST1, ITCH, ITFG1, ITM2B, ITPR1, JAK1, JAKMIP2, JARID2, JAZF1, JMJD1C, JPH3, JPT1, JRK, KALRN, KANSL1L, KANSL3, KANTR, KAT2B, KAT6A, KAT6B, KAT7, KAZN, KCNAB1, KCNB1, KCND2, KCNH1, KCNIP4, KCNJ3, KCNJ6, KCNMA1, KCNQ2, KCNQ3, KCNQ5, KCTD1, KCTD16, KCTD20, KCTD8, KDM6A, KHDRBS1, KHDRBS2, KIAA0232, KIAA0319, KIAA0513, KIAA0930, KIAA1217, KIAA1549L, KIF13A, KIF1B, KIF3C, KIF5C, KIRREL3, KIZ, KLC1, KLF7, KLHDC1, KLHL23, KLHL24, KLHL3, KLHL5, KMT5B, KPNA1, KPNA3, KPNA5, KRABD2, L3MBTL2, L3MBTL4, LARGE1, LARP1, LARP1B, LATS1, LCLAT1, LCMT1, LCOR, LDB2, LDLRAD4, LGMN, LHFPL5, LHFPL6, LIMCH1, LIMD1, LIN52, LIN54, LINC02210-CRHR1, LMBRD1, LMTK2, LONP2, LONRF2, LPGAT1, LPP, LRCH2, LRCH3, LRFN2, LRIG2, LRP1B, LRRC37B, LRRC4C, LRRN2, LRRTM4, LSAMP, LSM14A, LSS, LUC7L3, MACF1, MACO1, MACROD2, MAGED1, MAGI1, MAGI2, MALT1, MAML2, MAN1C1, MAP1B, MAP2K4, MAP2K5, MAP3K10, MAP3K2, MAP3K3, MAP4K3, MAP4K4, MAP4K5, MAP7, MAPK1, MAPK10, MAPK13, MAPK14, MAPK8, MAPT, MARCHF6, MARK2, MARK3, MAVS, MBNL2, MBTPS1, MCCC1, MCPH1, MDM4, MDN1, ME3, MECP2, MED12L, MED13, MED13L, METTL8, MFSD11, MGAT3, MGAT4A, MGAT5, MICU1, MICU3, MIER1, MINDY2, MIOS, MKLN1, MKNK1, MKRN2OS, MLH1, MLLT10, MLLT3, MMP16, MNAT1, MOBP, MORF4L1, MORN1, MOSMO, MPDZ, MPHOSPH9, MRE11, MREG, MROH1, MRTFA, MSANTD4, MSRA, MTCL1, MTDH, MTHFD1L, MTMR10, MTMR12, MTSS1, MTUS1, MTUS2, MTX2, MYH10, MYO1C, MYO5A, MYO6, MYO9A, N4BP2L2, N4BP3, NAA15, NAA16, NAA25, NAA35, NAA50, NACC2, NALF1, NAV1, NAV2, NAV3, NBAS, NBEA, NBPF3, NCAM2, NCBP1, NCBP2AS2, NCKIPSD, NCOA1, NCOA6, NCOA7, NCOR1, NDST3, NDUFB1, NDUFB2, NDUFV2, NDUFV3, NEBL, NECAB1, NEGR1, NEK1, NELFA, NELL1, NELL2, NEMF, NEO1, NF1, NFAT5, NFIB, NFX1, NKAIN2, NKAP, NKRF, NKTR, NLGN1, NLK, NLRC3, NLRP11, NME5, NMNAT1, NMNAT2, NMRAL1, NOL9, NPAS2, NPAS3, NPIPB4, NPLOC4, NPTN, NR1D2, NR3C1, NRCAM, NRG1, NRG3, NRXN1, NRXN2, NRXN3, NSD1, NSD2, NSD3, NSRP1, NSUN6, NT5C2, NT5DC1, NTM, NUCB2, NUCKS1, NUDCD3, NUDT9, NUMB, NUP210L, NUP93, NUP98, NXPE3, OAZ2, OGA, OLA1, OPCML, OPRM1, OSBP2, OSBPL1A, OSBPL8, OTOGL, OXNAD1, OXR1, P2RX7, PABIR3, PABPC1, PAFAH1B1, PAIP2, PAK1, PANK2, PAPOLA, PBX1, PCDH7, PCDH9, PCF11, PCLO, PCM1, PCMT1, PCMTD1, PCNP, PCSK7, PDCD5, PDE1A, PDE4B, PDE4D, PDE5A, PDE6C, PDE8A, PDGFA, PDPK1, PDS5A, PDS5B, PDXDC1, PDXK, PDZD2, PDZRN3, PEX13, PEX2, PEX26, PEX5L, PFKP, PGBD4, PGPEP1, PGS1, PHACTR1, PHACTR4, PHC3, PHF14, PHF21A, PHF6, PHF7, PI4KA, PIAS1, PIGL, PIK3R1, PIP5K1A, PISD, PKD2, PKIG, PKN2, PKP4, PLA2G4C, PLCB1, PLCL2, PLD3, PLEKHA5, PLEKHA6, PLPP1, PMS2, PNMA8A, POGZ, POLK, POLR2F, POM121C, POMZP3, POU6F2, PPARGC1A, PPFIA1, PPFIA2, PPFIBP1, PPIL4, PPM1E, PPM1H, PPM1K, PPM1L, PPP1R12A, PPP1R12B, PPP1R13B, PPP1R16B, PPP1R21, PPP1R9A, PPP2R2B, PPP2R2D, PPP2R5C, PPP3CA, PPP3CC, PPP4R1, PPP4R2, PPP4R3B, PPP5C, PREX2, PRH1, PRICKLE1, PRKAG2, PRKAR2B, PRKCB, PRKCI, PRKCZ, PRKD1, PRKG1, PRKRA, PRKRIP1, PRRC2B, PRRC2C, PSD3, PSEN1, PSMC6, PSMD11, PSME3IP1, PSME4, PTEN, PTGES3, PTK2, PTPN11, PTPN18, PTPRA, PTPRD, PTPRG, PTPRJ, PTPRK, PTPRS, PTPRT, PUM1, PUM3, PURG, PUS10, PUS7L, QDPR, QKI, QSER1, QTMAN, QTRT1, R3HDM1, R3HDM2, RAB10, RAB12, RAB1A, RAB21, RAB3GAP1, RAB3GAP2, RAB6A, RABEP1, RABGAP1L, RAD9A, RAF1, RALGAPA1, RALYL, RAMP1, RANBP9, RAP1GAP2, RAP2B, RAPGEF2, RAPGEF4, RAPGEF5, RAPH1, RARS1, RASAL1, RASAL2, RASGRF2, RBAK-RBAKDN, RBBP5, RBBP9, RBFOX1, RBFOX2, RBFOX3, RBM26, RBM39, RBM4B, RBM6, RBPJ, RBX1, RC3H1, RC3H2, RCL1, RCOR3, REPS1, RERE, RFXAP, RGPD8, RGS20, RGS6, RGS7, RHBDL2, RHBDL3, RHOT1, RIC1, RIF1, RIMS1, RIMS2, RIPOR1, RLF, RMDN3, RMND5B, RNF10, RNF115, RNF145, RNF157, RNF170, RNF213, RNF216, ROBO2, ROCK1, ROCK2, RORA, RPAIN, RPAP2, RPRD1A, RPRD2, RPS3, RPS6KA2, RPS6KB1, RRP36, RSBN1, RSBN1L, RTN3, RUFY2, RUFY3, RYR2, SAMD12, SANBR, SAP130, SBF2, SCAF8, SCAI, SCAMP5, SCD5, SCFD1, SCMH1, SCN1A, SCN2A, SEC11C, SEC14L5, SELENOO, SEMA4B, SENP5, SENP6, SENP7, SEPTIN11, SERGEF, SERHL2, SERPINI1, SETD2, SETD7, SETDB2, SFSWAP, SFXN5, SGIP1, SGK1, SGMS1, SGPP1, SH2B1, SH3BGRL2, SH3GL2, SH3GL3, SH3PXD2A, SHC1, SHISA6, SHISA7, SHISA9, SHOC1, SIK2, SIK3, SIPA1L1, SKI, SLC12A2, SLC15A2, SLC19A3, SLC1A2, SLC1A3, SLC20A1, SLC20A2, SLC22A10, SLC22A24, SLC22A4, SLC24A2, SLC25A12, SLC25A16, SLC25A38, SLC25A42, SLC25A53, SLC29A2, SLC30A9, SLC35B4, SLC35E3, SLC38A6, SLC39A8, SLC44A1, SLC4A10, SLC4A8, SLC5A11, SLC60A2, SLC7A11, SLC7A2, SLC7A8, SLC8A1, SLC8A2, SLC9B2, SLF2, SLMAP, SMAP2, SMC6, SMIM12, SMU1, SMYD3, SNAP91, SNRPN, SNTG1, SNX22, SOBP, SORBS1, SOS1, SOX5, SPAG9, SPARCL1, SPATA7, SPATS2, SPCS3, SPG11, SPIDR, SPIN1, SPPL2A, SPPL3, SPTAN1, SPTBN4, SRFBP1, SRGAP3, SRP9, SRPK1, SRPK2, SRPRA, SRSF12, SSBP2, SSH2, ST6GAL1, ST6GALNAC5, ST8SIA1, STAG1, STAG2, STARD4, STAT3, STK38, STOX2, STRBP, STRN3, STX2, STX7, STXBP5, STXBP5L, SULT1A1, SUSD5, SV2B, SYN2, SYNJ1, SYNPR, SYT1, SYT14, TAB2, TACC1, TAF8, TAFA1, TAFA2, TAFA5, TAMM41, TANC2, TAOK1, TAPT1, TARBP1, TASOR, TASOR2, TATDN1, TAX1BP1, TBC1D16, TBC1D9, TBCA, TBCE, TBCK, TBL1XR1, TCAIM, TCF12, TCF4, TENM2, TFCP2, TFDP2, TFRC, THOC1, THOC5, THRAP3, THRB, TIAM2, TJP1, TM2D1, TM9SF2, TMCC1, TMED4, TMEFF2, TMEM108, TMEM132B, TMEM132D, TMEM144, TMEM165, TMEM178B, TMEM230, TMEM232, TMEM245, TMEM41B, TMEM67, TMOD1, TMTC1, TMTC2, TNK2, TNKS, TNPO1, TNRC6A, TNRC6B, TNRC6C, TOP2B, TOP3A, TOP6BL, TOR1AIP2, TOR1B, TPCN1, TPM3, TPRN, TPST1, TRAF3, TRAF3IP2, TRAPPC5, TRIM13, TRIM27, TRIO, TRIP12, TRIP4, TRMT61B, TRPC1, TRPM7, TRPS1, TSG101, TSLIG1, TSPAN14, TSPAN5, TTBK2, TTC28, TTC7B, TTL, TTLL3, TTLL7, TTYH1, TUBGCP5, TULP4, TUT4, TVP23A, TXNDC15, TYW2, UBAP2, UBAP2L, UBE2B, UBE2E1, UBE2E2, UBE2K, UBE2R2, UBE3A, UBE3C, UBE4B, UBFD1, UBN2, UBP1, UBR1, UBR2, UBR3, UBR4, UBR5, UGGT2, UNC5C, UNC5D, UNC79, UQCC1, UQCRB, UQCRC2, USF3, USP22, USP25, USP32, USP34, USP48, USP9Y, VGLL4, VMP1, VOPP1, VPS13C, VPS29, VPS35L, VPS36, VPS37A, VPS53, VSIG10, VWC2L, WASHC2C, WDFY3, WDR12, WDR17, WDR20, WDR31, WDR33, WDR6, WDR7, WDR70, WNK2, WSB1, WTIP, WWC2, WWOX, XIAP, XKR6, XPNPEP3, XPO1, XPO4, XRN1, XYLB, YAF2, YEATS2, YIPF4, YLPM1, YME1L1, YWHAZ, ZBTB1, ZBTB25, ZBTB38, ZBTB4, ZBTB41, ZBTB7A, ZC3H14, ZCCHC7, ZCCHC8, ZDHHC14, ZDHHC21, ZFP90, ZFR, ZFYVE16, ZFYVE28, ZMYM2, ZMYM4, ZMYND8, ZNF133, ZNF138, ZNF141, ZNF148, ZNF155, ZNF160, ZNF248, ZNF25, ZNF254, ZNF264, ZNF283, ZNF346, ZNF382, ZNF383, ZNF431, ZNF439, ZNF44, ZNF483, ZNF486, ZNF507, ZNF518A, ZNF528, ZNF546, ZNF568, ZNF573, ZNF586, ZNF609, ZNF620, ZNF621, ZNF626, ZNF638, ZNF644, ZNF675, ZNF680, ZNF701, ZNF708, ZNF714, ZNF717, ZNF721, ZNF736, ZNF737, ZNF738, ZNF793, ZNF804A, ZNF814, ZNF84, ZNF846, ZNF91, ZNG1E, ZNRF1, ZNRF3, ZRSR2, ZSWIM1, ZSWIM6, ZZEF1
Column: ALZ-21-e70452-s002.xlsx-Table_S27-Unnamed_6

Genes (839): AACS, ABCB8, ABCC8, ABLIM1, ABR, ACBD7, ACIN1, ACOT8, ACTB, ACTN4, ADAM23, ADCY1, ADCY2, ADD1, ADGRB3, ADNP, ADNP2, AEBP2, AGAP1, AGBL4, AK5, AKAP10, AKAP8L, ALDH1L1, AMD1, AMN1, ANAPC16, ANAPC5, ANK2, ANKDD1A, ANKH, ANKIB1, ANKRD10, ANKRD11, ANKRD13C, ANKRD24, ANKRD28, ANKRD36B, ANKS1B, ANP32E, AP3B2, APOOL, APP, ARFGEF3, ARG2, ARHGAP26, ARHGAP32, ARHGEF4, ARID1A, ARIH1, ARL17B, ARL4C, ARMH4, ARPP21, ASB8, ASIC2, ASXL1, ATAD5, ATL2, ATP13A4, ATP1B3, ATP6V1H, ATP8A2, ATRNL1, ATXN2, ATXN3, B3GLCT, B9D1, BAZ2B, BCL2L1, BICRA, BMP2K, BMPR2, BNIP3L, BPTF, BRAF, BRF1, BRWD1, BTBD9, BTRC, CABLES1, CABP1, CACNA1A, CACNA1B, CACNA1C, CACNA1D, CACNA2D3, CACNB2, CACNB4, CACNG8, CADPS, CADPS2, CALR, CAMK1D, CAMK2A, CAMTA1, CAND1, CANX, CAPS2, CC2D1B, CCDC88A, CCNH, CCSER1, CD81, CDC25B, CDC42, CDC42BPA, CDH12, CDK10, CDK13, CDK17, CDK19, CDKL2, CDR2, CELF2, CELF5, CENATAC, CERS4, CERS5, CFAP36, CFLAR, CHD2, CHMP6, CHN1, CIMIP5, CLASP2, CLASRP, CNR1, CNTN5, CNTNAP2, CNTNAP5, CPEB3, CPEB4, CRACDL, CRCP, CRLF3, CROCC, CRPPA, CSAD, CSGALNACT1, CSMD1, CSMD3, CTNNA2, CTNND2, CTSB, CTSC, CYFIP2, CYP20A1, DAP3, DAPK3, DCLRE1C, DCTN2, DCUN1D1, DDX17, DDX46, DDX52, DEAF1, DENND5A, DENND5B, DESI1, DGCR2, DGKG, DIDO1, DIP2B, DIP2C, DLG1, DLG2, DLGAP1, DLGAP2, DMTF1, DMTN, DNAAF5, DNAAF9, DNAJC5, DNM1, DOCK10, DOCK4, DOP1A, DPP10, DPP6, DPYSL2, DRG1, DSCAM, DST, DTNA, DTNB, DUSP16, DYNC1I2, DYNLL1, EDIL3, EEIG1, EIF3K, EIF4G3, EIF5A2, ELL2, ELMO1, ELP2, EMSY, ENPP4, EPC1, EPHA6, EPN2, EPOR, ERBB4, ETNPPL, EXOC4, EXOC6B, EXT1, FAF1, FAM110B, FAM120AOS, FAM13B, FAM171A1, FAM193A, FARP1, FAT3, FBRSL1, FBXL20, FBXO11, FBXO42, FBXO9, FGF12, FGF13, FGF14, FKBP10, FKBP3, FKBP5, FLRT2, FMN2, FMNL2, FOXN2, FOXN3, FRMD4A, FRMD5, FRYL, FUT8, FYN, GAB1, GABBR1, GABBR2, GABPB2, GABRB3, GALK2, GARNL3, GAS7, GATAD2B, GCN1, GDAP1, GDPD1, GEMIN6, GIGYF2, GIPC2, GLG1, GLRX2, GMPS, GNAI1, GNB1, GNPTG, GOLM2, GPATCH8, GPI, GPM6A, GPM6B, GPR137C, GRAMD4, GREB1, GRIA4, GRIK2, GRIN2A, GRIP1, GRM5, GRSF1, GSPT1, GSTA4, H2AZ2, HARS1, HAUS2, HDAC4, HDAC5, HECTD4, HECW1, HECW2, HERC1, HERC4, HIF3A, HIVEP2, HLA-DPB1, HLA-DQB1, HLA-DRB5, HM13, HNRNPR, HOMER2, HP1BP3, HPRT1, HS3ST4, HSPA12A, HSPD1, HYCC2, ICA1L, ICMT, IGF1R, IL17RA, IL17RD, IL1RAPL1, IMMP2L, ING5, IQCE, IQCJ-SCHIP1, IRAK1BP1, ITCH, ITM2B, ITPKA, ITPKB, JAK1, JMJD1C, KALRN, KANSL1, KAT8, KATNBL1, KAZN, KCND2, KCNH1, KCNIP4, KCNJ3, KCNJ6, KCNMA1, KCNN3, KCNQ3, KCNQ5, KCTD16, KHDRBS3, KIAA0319, KIAA0930, KIF13A, KLC1, KLHDC1, KLHL24, KLHL27, KLHL3, KLHL32, KLHL5, KPNA6, KSR2, L3MBTL2, LARGE1, LARS1, LCLAT1, LCOR, LDB1, LDB2, LINC02210-CRHR1, LINGO2, LMTK1, LONP2, LPP, LRFN5, LRP1B, LRRC37B, LRRC4B, LRRC4C, LRRTM4, LSAMP, LSM14A, LSM14B, LTO1, LUC7L, LUC7L3, LUZP2, MACF1, MAGI2, MAN1C1, MAN2A1, MAP3K5, MAP4K4, MAP6, MAP7, MAPK1, MAPK10, MAPK1IP1L, MAPK8IP3, MAPRE2, MAPT, MARK2, MARK3, MAST3, MAVS, MBD5, MBNL1, MBNL2, MDGA2, MEAF6, MED13, MED15, MEF2C, MEIS3, METTL6, MFN1, MGAT3, MGAT5B, MIA2, MICAL3, MICU1, MLLT10, MLLT3, MMP16, MORN1, MPHOSPH6, MPHOSPH9, MPV17, MRE11, MRI1, MRTFA, MRTFB, MTDH, MTUS1, MYO15B, MYO9B, N4BP2L2, NALF1, NAV2, NAV3, NBEA, NCAM1, NCAM2, NCOA1, NDE1, NDUFB1, NDUFS1, NDUFV3, NEGR1, NEIL1, NEIL2, NELL2, NETO1, NFAT5, NFIA, NIF3L1, NKAIN2, NLGN1, NLK, NME5, NOP10, NPAS3, NPEPPS, NPIPB4, NPL, NPTN, NPTXR, NRF1, NRG3, NRXN1, NRXN3, NSD1, NSL1, NSUN6, NT5C2, NUCKS1, NUP93, ODF2L, OGT, OPCML, OPHN1, OSBP2, OSBPL6, OSTM1, P2RX7, PACS2, PADI2, PAFAH1B1, PAK1, PAK2, PAN3, PANK2, PARVB, PBX1, PCDH7, PCDH9, PCMT1, PCNX1, PDE1A, PDE4B, PDE4D, PDS5A, PDXDC1, PDXK, PDZD2, PEX5L, PGBD4, PGGT1B, PHACTR1, PHACTR3, PHC3, PHYKPL, PI4KA, PIAS1, PIP4K2A, PIP5K1A, PITPNC1, PKD2, PKP4, PLA2G4C, PLAC9, PLCB1, PLCL1, PLD3, PLEC, PLEKHA5, PLSCR1, PNISR, POLR2F, POLR2H, POU6F1, PPM1E, PPP1R16B, PPP1R9A, PPP2R2B, PPP2R2D, PPP2R5A, PPP6R2, PRDM16, PRDM2, PREPL, PRKCA, PRKCB, PRKCE, PRKCZ, PRKRA, PRKRIP1, PROSER3, PRPF3, PRR14L, PRRC2B, PRXL2A, PSMC6, PSMD12, PSMG4, PSPH, PTK2, PTPN14, PTPN4, PTPN9, PTPRA, PTPRD, PTPRK, PTPRN2, PUM1, PUM3, PURG, PUS1, QDPR, QKI, R3HDM1, R3HDM2, RAB10, RAB11FIP3, RAB11FIP4, RAB1A, RAB3GAP1, RAB40B, RAB6A, RABEP1, RABGAP1L, RAD9A, RALGAPA1, RALYL, RANBP3L, RANBP9, RAPGEF2, RAPH1, RBBP4, RBFOX1, RBFOX3, RBM26, RBM4, RBM6, RBPJ, RBX1, REPS2, REV1, RGS20, RHBDL3, RHOT1, RICTOR, RIF1, RIMS1, RIMS2, RNF114, RNF145, RNF149, RNF175, RNF220, RO60, ROBO2, ROCK2, RORA, RPL27A, RPL34, RPRD1A, RPRD2, RPS20, RPS6KA2, RRP36, RSPH3, RTN3, RUFY2, RYBP, RYR2, RYR3, S100PBP, SAMD12, SBF2, SCAMP5, SCIMP, SEC14L5, SELENON, SENP6, SEPTIN2, SEPTIN4, SERINC3, SERPINI1, SERTM1, SESN1, SETD2, SETD5, SFXN4, SFXN5, SGK1, SGMS1, SGSM1, SH3BGRL, SH3GL2, SH3PXD2A, SHANK2, SHQ1, SIK3, SIN3B, SIPA1L1, SKP1, SLC11A2, SLC12A2, SLC12A6, SLC14A1, SLC16A4, SLC1A2, SLC24A2, SLC25A12, SLC25A16, SLC25A25, SLC25A29, SLC35D4, SLC35E3, SLC38A6, SLC44A1, SLC4A8, SLC8A1, SMAP2, SMARCA5, SNF8, SNRPN, SNX1, SNX30, SORBS1, SP4, SPAG9, SPG11, SPIDR, SPIN1, SPPL2A, SPTAN1, SPTBN4, SRC, SRCIN1, SRPK1, SRPK2, SRPRA, SSBP2, SSH2, ST18, ST3GAL2, ST3GAL5, ST6GALNAC5, STARD7, STAT2, STK38, STRBP, STXBP1, STXBP5L, SUPT6H, SV2B, SYMPK, SYN2, SYNE1, SYNRG, SYT1, SYT11, SYT14, SYT7, TAB2, TAF1, TAFA2, TAMM41, TASOR, TASOR2, TBL1XR1, TCEAL3, TECPR1, TENM2, TENT4B, TFCP2, THOC5, THRB, THUMPD3, TJP1, TLK2, TMCC1, TMED4, TMEM132B, TMEM165, TMEM178B, TMEM192, TMOD3, TMTC4, TNIK, TNK2, TNKS, TNRC18, TNRC6A, TNRC6B, TOM1L2, TPTEP2-CSNK1E, TRAPPC6B, TRAPPC8, TRIM33, TRIM37, TRIM9, TRMT9B, TRPS1, TSGA10, TSLIG1, TSPAN5, TTC3, TTLL7, TUT4, TYRO3, TYW2, UBAP1L, UBE2E2, UBE2K, UBE2R2, UBE3C, UBE4B, UBR1, UBR3, UBR5, UBXN4, UBXN7, UFD1, UGT8, UNC5C, UNC79, UNC80, USP33, USP34, USP37, USP48, USP54, USP9Y, UTY, VCPKMT, VPS13C, VPS29, VPS36, VPS39, VPS9D1, WAC, WASF2, WDR12, WDR20, WNK1, WSB1, XIAP, XKR6, XPO1, YPEL1, YWHAZ, ZBTB16, ZBTB38, ZC3H14, ZC3H8, ZCCHC24, ZCCHC7, ZDHHC11B, ZEB1, ZER1, ZFC3H1, ZFP62, ZFP90, ZFR, ZFYVE16, ZFYVE26, ZFYVE28, ZMYM2, ZMYND8, ZNF121, ZNF124, ZNF138, ZNF180, ZNF251, ZNF254, ZNF26, ZNF292, ZNF318, ZNF337, ZNF383, ZNF385B, ZNF416, ZNF431, ZNF432, ZNF440, ZNF462, ZNF483, ZNF493, ZNF512, ZNF529, ZNF532, ZNF586, ZNF609, ZNF680, ZNF706, ZNF708, ZNF717, ZNF737, ZNF814, ZNF852, ZNF875, ZNF91, ZSWIM6, ZSWIM7, ZZZ3
Column: ALZ-21-e70452-s002.xlsx-Table_S28-Unnamed_6

Paper: PMC12238832 (part 8 of 11)
